Paper: PMC10679925
Gene lists read by software from the paper's tables and supplementary files (Rummagene). Names were converted to human gene symbols, whatever the organism studied; row order is not kept.

Column: DataSheet1.xlsx-Table_S1-_Clinical_information-Table_S1_Clinical_information_of_16_CVID_patients; DataSheet1.xlsx-Table_S7-Table_S7_PPI_network
Caption: Click here for additional data file
Genes (11): F9, F3, F2, PSMD1, F10, F11, ATP5PF, F8, F12, F7, F5

Column: DataSheet1.xlsx-Table_S3-Unnamed_0
Caption: Click here for additional data file
Genes (522): CD8A, KMT2D, C1QB, PLXNA1, DGCR8, BRCA2, IL21R, SLC35C1, HELLS, CD40LG, EPG5, IL10, PTEN, NCF1, NLRP2, TMC6, KDM6A, TLR3, STX11, CTLA4, STAT2, FAT4, ITGB2, CD40, ORC4, THBD, MSN, VPREB1, POLE2, TREX1, MLH1, CD79A, GFI1, CFHR2, CD3D, TNFRSF1A, BAG3, C7, LRBA, RORC, FANCD2, C1QC, C4B, CRKL, CFD, TNF, BLM, CD4, CD5, SAMD9, RAB27A, INO80, CORO1C, MASP2, IFNGR2, BCL2L11, IL6R, FAAP24, IL2, TNFRSF11A, TPP2, RECQL4, G6PC3, RFWD3, CD164, PRRC2A, SLC39A7, FERMT1, DGUOK, AK7, UNC93B1, LIG1, CFHR4, STAT5B, MRE11, SCNN1G, STK4, COPA, NFE2L2, IL23R, RAG2, C3, TAP2, IFIH1, LIF, XK, CYBA, DNASE2, CARD11, TNIP1, LRRC8A, CYBB, FANCB, IGLL1, TLR1, TBX1, CYBC1, UFD1, TNFSF13B, IL2RA, IRF9, TRNT1, POLA1, INPP5D, BLNK, JAK1, MDC1, GINS1, CLCN7, IL21, ELANE, F12, REL, DOCK2, CIITA, CIB1, IKBKG, BRIP1, PNP, HNRNPLL, SPPL2A, USP18, TOP2B, IL1RN, POLR3C, ITPA, TP53, PLEKHM1, TBK1, TNFRSF13B, GAB2, MYSM1, NCF2, TFRC, OSTM1, POLR3F, FCGR2A, SCN2A, SRP72, ITK, FADD, ADAM17, AP3B1, TINF2, RASGRP1, C6, CDKN2A, APP, CARD14, ERCC6L2, SKIC3, TYK2, RPSA, SEC61A1, MAD2L2, BLK, TGFB1, IRAK4, TICAM1, EBF1, BACH2, EFL1, LAMTOR2, VPS45, RNASEH2A, NOP10, GATA2, PSENEN, LIG4, RTEL1, ADAR, RHOH, ADA2, CORO1A, TSSK2, NCF4, CD19, LILRB5, IKBKB, MBL2, TRIM22, VPS13B, XIAP, BCL11B, MSH2, JUN, CFHR3, CD3E, IL17F, RAD51C, NSMCE3, RBCK1, HDAC9, STN1, STXBP1, BLZF1, IL10RB, CCDC40, TCN2, NRAS, NOD2, MEFV, YPEL1, FANCI, MBP, PEPD, ZBTB24, LMO1, KRAS, ODAD2, PIEZO1, CR2, POLD2, COMT, DGCR2, ERBIN, CFB, ORAI1, CD27, C8B, FASLG, STIM1, DOCK8, RNF168, BCL10, PSTPIP1, ALPI, WRAP53, SRP54, LPIN2, STAT3, WAS, NLRP3, NCSTN, NFKB2, PGM3, MVK, STING1, C1S, ITCH, IL7R, CBL, KMT2A, RFX1, IKZF1, IL12B, FCGR3A, FOXN1, SRC, SNX10, FCHO1, RFXANK, FAS, POLE, IL12RB2, IRF8, C1R, FANCA, ISG15, ANP32B, WIPF1, WDR1, BTK, C8A, RAG1, FCGR3B, RNF31, PRKCD, CFP, IRF4, TLR9, CFH, ARID3A, CYP1A2, FANCM, TNFRSF4, SLC37A4, UNG, STAT1, RIPK1, RFX5, IFNAR1, ARVCF, HBB, PSMB8, FGF8, RANBP2, AIRE, SH3KBP1, CLEC16A, TNFRSF13C, TERT, HAX1, CFI, FANCE, PRKDC, STXBP2, C4A, IL4, NLRC3, C1QA, IL10RA, HAVCR2, TAPBP, ACP5, MAGT1, CD81, PALB2, CASP10, IRAK1, TTC7A, TNFSF11, SLC29A3, AP1S3, TNFRSF9, HYOU1, LTA, CFHR5, SEMA3E, CASP8, CFTR, B2M, CEBPE, ICOS, OTC, TCF3, C8G, PSMG2, OAS1, MAPK8, G6PD, RAC2, DNAH11, ERCC6, DEF6, TAP1, BRCA1, CTSC, DSP, RET, SP110, CLNK, MSH6, NLRP1, AP3D1, IL18BP, IL2RG, ICOSLG, DSG1, RUNX1, DGCR6L, CAMLG, CD3G, UNC13D, CXCR4, NHEJ1, GSC2, FANCF, NFKBIA, RELA, SAMHD1, KNG1, SH3BP2, IRF7, TNFSF10, POLD1, NHP2, ACTB, TCIRG1, LYST, VAV1, CARD9, MS4A1, MBNL3, CARMIL2, ARPC1B, AHCY, ICAM1, FPR1, CR1, XRCC2, ZAP70, IL17RC, ERCC4, TNFAIP3, RAD51, CD46, ACD, RNASEH2B, BANK1, MAP3K14, TGFBR2, PTPRC, TRAF3IP2, SLX4, C2, LCK, NFAT5, CD59, LY9, NLRC4, SPINT2, DKC1, IL36RN, CCBE1, CTPS2, MUC5B, IFNG, NCOR2, CLTCL1, FANCG, LAT, AK2, ADA, IL17RA, PICALM, CFHR1, CHD7, DNAJC21, C5AR1, GP1BB, ATM, GBA1, RELB, ARHGEF1, MX2, TMC8, IRF2BP2, DNASE1L3, FCN3, MRTFA, ZBTB1, CD79B, CTPS1, DNAI2, DNTT, IL12RB1, TRHDE, MMP23B, PDGFRA, USB1, IFNAR2, CD55, MSH5, TRAF3, PARN, GCK, CLPB, RIMBP2, IL6ST, FERMT3, CTC1, IRF3, IL5, DBR1, SLC7A7, ZNF341, EXTL3, PLCG2, MCM4, C5, CDCA7, JAK3, OTULIN, SERPING1, IFNA1, CSF3R, RNASEH2C, PRF1, PIK3CD, NBAS, IFNK, DCLRE1C, IL2RB, SLC46A1, CD84, POLR3A, SBDS, TGFBR1, PIK3R1, SMARCAL1, SKIC2, TNFSF12, CD247, LZTR1, FANCC, AICDA, MTHFD1, FOXP3, CSF2RA, RPL34, UBE2T, RFXAP, SAMD9L, NLRP12, CD70, SPINK5, PSMB9, FANCL, C9, HLA-DRA, TIRAP, MOGS, KRTAP10-9, ILK, TMPO, MYB, DNMT3B, NFKB1, NEIL1, ADAMTS13, MYD88, MALT1, CORO1B, APOL1, JAGN1, SH2D1A, IFNGR1, SMARCD2, NF1, PMS2, ATP6AP1

Column: DataSheet1.xlsx-Table_S3-Unnamed_2
Caption: Click here for additional data file
Genes (57): WAS, FOXN1, C6, FAS, PLCG2, C1R, ZAP70, SLC37A4, CORO1A, DOCK8, LAMTOR2, MEFV, FCN3, NCF2, CARD11, JAK3, PDGFRA, IL17F, IL21R, SERPING1, RAG1, ODAD2, AIRE, CYBB, MUC5B, ZBTB24, LPIN2, CARD9, C3, SCNN1G, STXBP1, STAT1, GATA2, BTK, JAK1, NLRP3, NCF1, DNAH11, IKZF1, CD81, IL10, ADA, ELANE, AK2, C8B, STK4, C9, NFKB1, RNF168, CYBA, NFKB2, AP3B1, IL12RB1, VPS13B, IL7R, RFXANK, NFAT5

Column: DataSheet1.xlsx-Table_S3-Unnamed_3
Caption: Click here for additional data file
Genes (97): IFNGR2, LAT, CARD11, PIK3CD, UNG, ATP6AP1, IL7R, CORO1A, STAT2, CYBB, CD40, ORAI1, CDCA7, B2M, IL21, CR2, DCLRE1C, LCK, FCN3, LRBA, IFNAR2, TYK2, DOCK2, CD40LG, NFKB2, MTHFD1, MAGT1, STIM1, GINS1, IRF7, RAC2, IL2RG, NHEJ1, CD3D, IRF2BP2, SP110, STAT5B, PTPRC, RBCK1, IL2RA, TRNT1, IRF8, BCL11B, IL12RB1, NSMCE3, DNMT3B, TTC7A, RAG1, RELB, NFE2L2, CARMIL2, CD3G, TNFRSF13B, PIK3R1, STAT1, ZBTB24, PNP, MS4A1, TFRC, IKBKG, NCOR2, FCGR3A, CTPS1, TGFB1, FOXN1, IFNGR1, ISG15, IKBKB, IKZF1, HYOU1, STK4, NFKB1, IL21R, AICDA, ADA, RAG2, IL17RA, GATA2, PRKDC, IL12B, TNFRSF4, MSN, TNFRSF13C, MALT1, MCM4, ZAP70, CD3E, CD81, BCL10, ICOS, CD19, RORC, PGM3, LAMTOR2, NFKBIA, RIPK1, HELLS

Column: DataSheet1.xlsx-Table_S3-Unnamed_4
Caption: Click here for additional data file
Genes (149): CD40, FCGR3B, SCN2A, RPL34, CFP, LIG4, FOXP3, NF1, CD19, CHD7, CD40LG, CR1, LIF, IL2RG, RFXAP, GBA1, NCF2, DGUOK, CYP1A2, CDKN2A, CLTCL1, IL7R, IGLL1, FCGR3A, UFD1, G6PD, GP1BB, CYBB, MASP2, MMP23B, RAG2, OTC, DNTT, IL4, CRKL, RHOH, TAPBP, CD164, XK, TGFBR2, DOCK8, MS4A1, GCK, IFIH1, TAP2, RIMBP2, LY9, IFNA1, TNFRSF13C, SRC, WAS, PIK3R1, ITGB2, MBL2, C8G, TNFSF13B, CORO1B, C4A, CD84, APP, RAG1, CORO1A, IL2, CD3E, TAP1, SERPING1, C1R, AK7, LRBA, IFNGR1, BLNK, C5AR1, IFNG, RFX1, NCF4, KNG1, DGCR2, AK2, TNFSF12, LMO1, RFX5, F12, SPINT2, C1S, COMT, HLA-DRA, PRKCD, TRHDE, C6, C9, HNRNPLL, ADA, NFKB2, BLZF1, GSC2, STX11, AHCY, TGFBR1, RFXANK, CYBA, C2, SH2D1A, CD81, CD4, CD79A, CD27, BTK, C7, DGCR8, CORO1C, ARVCF, DGCR6L, AIRE, CLEC16A, C3, DCLRE1C, JAK3, YPEL1, CFI, STAT3, FAS, LZTR1, CIITA, FGF8, LTA, CR2, PTPRC, ZAP70, NCF1, TRIM22, TNFRSF13B, C5, PNP, ICOS, NHEJ1, LRRC8A, IL5, TBX1, MBNL3, KRTAP10-9, HBB, ZBTB1, AICDA, ACP5, TMPO, TSSK2, MBP, ITPA, CD3D

Column: DataSheet1.xlsx-Table_S3-Unnamed_5
Caption: Click here for additional data file
Genes (84): HDAC9, DKC1, NFKB2, LRBA, NHEJ1, ORC4, LILRB5, GAB2, IL17F, BTK, PICALM, ITK, CR2, TLR1, MAPK8, PLCG2, BCL2L11, TRNT1, CD5, INPP5D, IL2RG, IRF2BP2, CARD11, IKZF1, CD3G, ANP32B, RAG2, EBF1, IRAK4, LYST, UNG, NLRC3, RAG1, PRKDC, DOCK8, BANK1, MDC1, JAK3, TNFRSF13C, NLRP2, NFKB1, CD19, CTLA4, TNFAIP3, CAMLG, SKIC2, ICOS, TNIP1, IKBKB, CLEC16A, FCGR2A, TNFRSF1A, ICAM1, DCLRE1C, IFNK, PRKCD, PSMB9, MRE11, STAT3, TAP2, FANCE, ADA2, NLRP12, IL21R, TBX1, FCGR3B, VAV1, BLK, CD40LG, TCF3, POLE, PRRC2A, TNFRSF13B, ARID3A, CD84, CD79A, TNFSF10, FANCA, SH3BP2, SH2D1A, NEIL1, SKIC3, CLNK, JUN

Column: DataSheet1.xlsx-Table_S3-Unnamed_6
Caption: Click here for additional data file
Genes (13): IRF2BP2, IL21, IKZF1, NFKB1, TNFRSF13C, LRBA, NFKB2, ICOS, CD81, CR2, TNFRSF13B, CD19, MS4A1

Column: DataSheet1.xlsx-Table_S3-Unnamed_7
Caption: Click here for additional data file
Genes (21): CD40LG, TLR9, MSH5, NCF4, TNFRSF13B, VPREB1, MS4A1, TNFRSF13C, NFKB2, CD27, PRKCD, TNF, CR2, LRBA, CD79A, TNFSF13B, SH2D1A, CD19, ICOS, TNFSF12, CD81

Column: DataSheet1.xlsx-Table_S3-Unnamed_8
Caption: Click here for additional data file
Genes (413): MCM4, FANCB, FANCI, CFH, CFB, TCF3, C4B, MSH2, SLC46A1, IL2RB, NFKB1, CLPB, JAK3, NCSTN, INO80, IL2RG, VPS45, CARD11, CIITA, LYST, POLR3A, IL18BP, SPPL2A, EXTL3, AICDA, BTK, IRF2BP2, TPP2, CTLA4, TGFBR2, CD27, FASLG, WIPF1, RNASEH2C, NLRC4, IKBKB, EFL1, FERMT3, ACP5, IFNAR1, CDCA7, MALT1, IFNGR2, SP110, TP53, TNFRSF4, CTPS2, LAMTOR2, IRF7, ACTB, SEC61A1, THBD, ICOSLG, PTEN, SLC29A3, DNASE2, LIG4, MOGS, CTSC, KRAS, IL36RN, TNFRSF9, ITGB2, C6, TLR3, CSF3R, LIG1, PGM3, STING1, C1R, DNAJC21, IL7R, MS4A1, SAMD9, POLD1, KMT2A, ITK, NRAS, IL17F, FANCL, CASP10, ADAR, ERCC6, PSMG2, CORO1A, IL12RB1, TNFSF11, HAX1, PSMB8, CD55, RBCK1, CYBB, VPS13B, FANCG, BCL10, SMARCAL1, CD70, FOXP3, RFWD3, CD247, RELB, FANCD2, CD46, RFXANK, CFHR1, STN1, IL10RB, UNC93B1, DCLRE1C, NCOR2, MTHFD1, ATM, ADAMTS13, IRF3, BRIP1, APOL1, MAD2L2, SPINK5, NOD2, IFNAR2, MX2, NHEJ1, C1QA, CSF2RA, CD81, RORC, CD3D, DOCK8, ERCC4, C1QB, STAT1, USB1, MSH6, CD19, TNFAIP3, TRIM22, POLE, HELLS, RAD51C, TGFB1, TBX1, SAMHD1, NCF2, RAB27A, NFKBIA, SNX10, CFHR5, DSP, SLC37A4, REL, SMARCD2, MRTFA, RECQL4, TFRC, NLRP1, NCF4, PSTPIP1, MAGT1, AP1S3, PRF1, PALB2, DSG1, CR2, ADAM17, AP3B1, ICOS, LRBA, RNASEH2A, FAS, CCBE1, NFAT5, SEMA3E, AIRE, CFHR4, IRF8, SAMD9L, SLX4, KMT2D, TCIRG1, LCK, GATA2, SKIC3, POLD2, XRCC2, ITCH, CFD, TOP2B, CEBPE, RELA, IL17RC, CD79A, TBK1, CD3G, BAG3, CFHR3, IL21, DKC1, ORAI1, CHD7, UNG, DNASE1L3, RAC2, C8A, STK4, IL2RA, IGLL1, FPR1, POLA1, CASP8, SKIC2, NOP10, STAT5B, C7, RIPK1, FOXN1, TRNT1, FANCF, CARD9, SERPING1, STAT2, STX11, BRCA2, ARPC1B, RAG1, LAT, BACH2, FADD, TNFSF12, FCN3, G6PC3, ZNF341, DOCK2, ERBIN, JAGN1, WAS, PSENEN, CTPS1, C1S, TAP2, NBAS, ZBTB24, IL23R, IL10, BLNK, EPG5, UNC13D, RAD51, CD40, ARHGEF1, TAP1, RHOH, RANBP2, BLM, IFIH1, G6PD, IL17RA, SRP72, B2M, SH3KBP1, CARMIL2, ATP6AP1, STAT3, ILK, CD79B, RNASEH2B, WRAP53, ALPI, CD8A, FANCA, DEF6, ZAP70, PIK3CD, PARN, CD59, PLXNA1, WDR1, CXCR4, JAK1, FCHO1, MVK, SBDS, TMC8, C3, NSMCE3, COPA, TNFRSF13C, XIAP, DNAI2, TNFRSF11A, CYBC1, PTPRC, C9, CD3E, AK2, ADA2, KDM6A, ADA, SLC7A7, USP18, NFE2L2, GINS1, POLR3C, TTC7A, IL1RN, SH2D1A, BRCA1, POLR3F, DBR1, CYBA, PRKCD, TINF2, OSTM1, BCL11B, TNFRSF1A, POLE2, C2, C8G, FAT4, IFNGR1, TIRAP, PEPD, TGFBR1, NLRP3, MAP3K14, RNF31, STXBP2, PMS2, TERT, CIB1, AP3D1, MYD88, CLCN7, CARD14, TICAM1, PRKDC, IKBKG, NHP2, C5, TRAF3IP2, C1QC, RET, HAVCR2, CFHR2, SLC39A7, IRAK4, IL21R, DNMT3B, TNFRSF13B, CD40LG, IL12RB2, PLEKHM1, CCDC40, C8B, MYB, ACD, ELANE, SH3BP2, FANCC, RASGRP1, OTULIN, MSN, IL6ST, TRAF3, OAS1, PNP, NLRP12, RFX5, NCF1, RTEL1, IL10RA, PIK3R1, FANCE, IRF4, RNF168, TAPBP, FERMT1, CBL, IL12B, MLH1, ERCC6L2, FANCM, CFI, CFP, IL6R, GFI1, FCGR3A, TMC6, MASP2, IKZF1, MEFV, IRAK1, TCN2, ISG15, RAG2, NFKB2, MYSM1, CFTR, TYK2, PLCG2, RPSA, SRP54, IRF9, CTC1, UBE2T, RFXAP, LPIN2, RUNX1, TREX1, FAAP24, SLC35C1, PIEZO1, STIM1, HYOU1

Column: DataSheet1.xlsx-Table_S4-Table_S4_Comparison_of_candidate_variants_to_HGMD_OMIM_Phenolyzer_databases; DataSheet1.xlsx-Table_S7-Unnamed_1
Caption: Click here for additional data file
Genes (28): KMT2D, NCF2, RAG1, IL10RA, IL10RB, CD40LG, TBK1, TCIRG1, AIRE, NFKB1, PSTPIP1, LRBA, TNFSF11, CD8A, IL21R, IGLL1, TAP1, TNFRSF13B, TIRAP, STAT5B, TFRC, MYSM1, MYB, PIK3R1, IL17RA, PIK3CD, GATA2, CTLA4

Column: DataSheet1.xlsx-Table_S8-Unnamed_3
Caption: Click here for additional data file
Genes (81): SH3RF1, NKAIN3, NAALADL2, PHACTR1, CFAP91, PRIMA1, XRCC4, HERC2, SAMD5, MYO10, LARGE1, PACSIN2, LUZP2, RIPOR3, TMCC3, COL3A1, TENM3, MYO9A, CENPP, DIAPH2, RELN, GAPDH, HECW1, EXOC4, GPBP1, CCDC3, TBC1D16, VWF, FHIT, SUPT3H, BLTP1, VARS2, MKLN1, ABR, ABCA13, NOS1AP, ZNRF1, ETHE1, PDE4D, SNX31, C6orf89, SPINK5, LINGO2, ADGRL3, PCMT1, TXN, YJU2, COL6A1, EGLN3, SLC22A4, TMEM74, KCNG2, FBXO21, FGD1, SVOPL, ZMYND8, HHIPL1, PLXDC1, CNTRL, FAM227B, ICE2, DGKH, TBXAS1, DLGAP1, GPHN, FRMPD4, SRGAP1, UGT8, ACTR3B, C2CD2, FOCAD, ANKRD11, SGK1, DNAH5, CCDC171, CALD1, FAM184B, TMEM71, CHRNA4, RBFOX2, ZNF490
